Paper: PMC11237088 (part 1 of 4)
Source: Rummagene, which extracts columns of genes from supplementary tables. Genes are given as human symbols even where the study used another organism, and not in the table's order.

Column: 41467_2024_49790_MOESM5_ESM.xlsx-Ast-Unnamed_1; 41467_2024_49790_MOESM15_ESM.xlsx-Supplementary_Figure_1B-Unnamed_1
Genes (1007): MAP3K14 LAMC1 ATF7IP ADD3 RANBP9 ITPKC CPQ SIPA1L1 SHISA6 JUN CERS6 SLC15A2 SLC35F1 PIP5K1A KIAA1958 NEK11 PML CAMTA1 MAPRE2 NUBPL NRIP1 MINK1 UNC5C OLFM2 HIPK3 FOXK2 CCDC7 TMEM132B SCARA3 HSPA1B STK39 TMBIM1 PHYHIPL RALGDS PTPRK CDH10 PTPA FAM193A CORO2B C1RL CMIP ASB3 FHIT BRINP1 MED15 CFAP70 ARHGEF10L PAPLN ZNF98 TTC8 HDAC7 ZNF331 ECE1 SMYD3 ADAM12 INPP5F KIAA0319 PRKCE UBAP1 DOK5 SEPTIN9 NRXN3 FER TLE1 ATP10B HSPB8 WIPF1 CACNA2D3 ENTREP1 FGGY SULF1 GADD45B FGFR1 ALDH1A1 ATXN7L1 CACHD1 HSPB1 CRYAB ITFG1 BCR IL1R1 SH3BGRL ST6GAL1 RAB6A FGFR2 GHR ALKBH5 KCND3 TFRC SIPA1L2 UBE2B KALRN PTPRZ1 GALNT10 NPAS2 TNC MED27 ASH1L ABCA3 REV3L TENM3 HIVEP2 TRPS1 CCND2 MRPS6 NRP1 EMP1 LPP STK24 RIPOR2 SERPINI2 HIF1A TLCD4 LYPLAL1 NAALADL2 DDIT4 NR3C2 STK40 SPPL2A CADM2 UAP1 NT5DC1 MRO C1orf198 GATAD2A DCLK1 ARIH1 ANO6 GALNT16 METTL2B PPP3CA FGF2 UST LYPD6 YTHDF1 MYOM1 NUFIP2 PLCL1 LRBA LARP4 CLIP1 TSPAN7 EPAS1 C10orf90 FSTL5 FAT3 MARCHF3 CRY1 BARD1 PPP1R9A HGF MRTFA ABHD2 BMPR2 DYNC2H1 UGCG MBD5 ARID5A HSPD1 APBA2 AGO2 TSPAN5 MFHAS1 GCLM GMPR GJA1 ARHGAP8 SLC9B2 PDZRN4 SLC30A10 POU6F2 RHPN2 UBE2D3 SPTBN1 SHTN1 SLC16A9 ABHD3 FAM168A PLCH1 SLC20A2 NEK6 USP54 DOCK4 AVL9 NR4A3 SPARCL1 CDH11 MMD2 BRINP3 DNAJB6 CDH23 SMIM8 CD44 MAP2K3 PDE8B BCAS3 GRIA1 EVA1C NCEH1 GPM6B KY PTGES3 POU3F2 NPAS3 NDRG2 PTCH1 RHOQ FKBP5 LIFR NKAIN2 ASTN1 MAST4 ELP4 SEMA3A DIP2B TAPT1 NR2F1 GLCCI1 MAGI1 DLGAP1 SEPTIN11 COBL BRD4 DMD DNAJA4 TMTC1 PLCE1 ARMC2 CSMD2 CARS1 FUT8 RANBP3L MEIS1 IFFO2 RAVER2 BCL2L14 RGS12 STXBP5L ZFYVE16 XYLT1 NRCAM IARS1 COL21A1 GAB2 MAP7 ASRGL1 NFAT5 DOCK5 CFAP54 DRC11 CHST9 BRINP2 MYO10 STAU1 VWA8 PSD2 CSRNP3 CST3 DCHS2 ST8SIA1 DENND4A MGAT5 CSNK1A1 GRIA4 PTPRE FOXO3 AASDH ABTB2 BCAR3 ACSS1 MOXD1 FOXJ3 CTXND1 HIBCH MOK IGF1R ABCD2 DMXL2 UNC80 SIK3 SPATA13 NXN NAV2 ASAP1 CIRBP STON2 FNDC3B STOX2 LIMD1 EPS15 WNK2 ABI3BP SOD2 CHSY1 GRAMD1B AGAP1 TRIM9 PKNOX2 CAMK4 TRIM2 PDE5A COL4A5 ACSL3 GFAP PCSK5 SQSTM1 HS3ST3B1 SLX4IP ID4 SLC14A1 RGS7 RIMKLB KDM7A NRXN1 STARD13 PIP4K2A SAMD4A GPI SPOCK1 RCOR3 PDE4D PLOD2 IGFBP5 SNTB2 SP1 SLC44A1 TEX2 SLCO1C1 VGLL4 CAMK1D BCKDHB ZC2HC1A ATP11A ITSN1 RIGI CYP7B1 EIF3E ZFYVE21 HMBOX1 ADHFE1 MPPED2 MALRD1 PSD3 DIP2C HSPA4L ZMIZ1 NOP58 SFMBT2 GABRB1 DSCAML1 EFCAB11 HAP1 CSMD1 GBP2 VEGFA SCP2 LIMS1 GFRA1 LRRTM4 NEXMIF PCNX2 WIF1 PMP2 GABRG1 ARNT2 ARRDC3 DAAM2 PPP1R1B PDE1C SLC18B1 ARL8B NCAM1 ZMAT1 MAPK1IP1L ITGB1 PTPN13 GRM3 PDK1 GLG1 METTL25 IL6R CRYL1 ZFYVE28 CRIM1 ADGRB3 RHOU DST AKAP13 HSPA9 PARD3 TESK2 SLC7A5 SLC7A11 WDPCP ZFP36 ITPR2 SUSD6 TMEM232 RFFL WDR17 NALCN SIPA1L3 CHST11 ELF2 TSTD3P F3 HSPA6 ATM MEGF10 SLCO3A1 ZCCHC24 CACNB4 FBXL7 STPG2 GLIS3 RNF13 APOE COL4A1 DMGDH SORBS1 STIP1 GABBR1 ZNF280D KCND2 SLC44A3 AFF4 MTAP PITPNC1 DPYSL3 TTYH3 HUNK CLIC4 GPM6A FN1 RGS6 LGI1 NTRK2 APOL6 MRTFB SGK1 MAPK4 CYP4V2 CASK PYGB LDLR MAML3 LUC7L MT2A TOX MACF1 P4HA1 NOVA1 PLCG2 CCNL1 SNTA1 SLC22A23 SASH1 COL4A2 GAB1 DPH6 EYA1 MT1M ZBTB7C PAM ADARB2 SUMF1 ACTN2 PHLPP1 PTPRJ PPP1CB GPC6 B3GLCT SH3PXD2B ARHGAP29 SOX6 GNG7 KCNIP1 CAMK2D MAP4 WWTR1 MYH9 ARMH1 PAMR1 ACACB ARHGEF4 KIF6 PTCHD1 CAPS2 MAN1C1 KIAA1328 LRP6 CCDC171 PPARGC1A CNTN1 MRAS TIPARP IRAK2 LYN KLHL32 SYNPO2 SNED1 ANKFN1 NAMPT PCLO ITM2B SSBP2 ADCY9 SYNM TDRD3 PLPP1 BAG3 DDR2 DNAAF11 DLG5 LRP4 METTL15 HSPE1 GRAMD1C ZIC1 KCNE4 OSMR PGCKA1 PEX5L PDE4DIP GRID2 OSBPL11 TTC19 VCAN SPRED3 CATSPERE NPL RYR1 AQP4 NTRK3 WTAP ROBO2 BNIP3L EMID1 GLI3 GRK3 WASF3 ABCC1 STAT3 CDH20 CADPS PACS1 MFAP3L LIMCH1 SLC39A11 HEPN1 PPP2CB GNPTAB PITPNM2 SHROOM3 SLC1A3 ELMOD1 RELL1 UBE2F CDH4 PRKAG2 TEX9 NFASC SERPINA3 PON2 RNF217 SESN3 NAV3 ANO5 SRGAP3 SPRED2 AIG1 PER3 CEP126 RASL12 GARNL3 P3H2 HSP90AA1 CTTNBP2NL NR4A2 CHST3 RERG PPFIA1 CHD1 PGK1 ZHX3 MATN2 CCNY PEAK1 PRRC2B SOCS3 MPRIP S100B PTPRD ICA1L SLC38A2 ETNPPL NADK2 GABRA2 ID3 MYLK TET1 ANKRD36C CAMSAP2 TACC1 PTPN9 ZEB2 BACH2 MIDN TRIO MERTK SRGAP1 NUCB1 ALDH1L1 MAP2K6 FRMPD3 ALDH7A1 RBPMS GPCPD1 AHDC1 CADM1 HOPX NFIL3 SH3GLB1 MT1G FOS TANC1 RTN4 SLC6A1 ZNF462 ZC3HAV1 GLUD1 KCTD3 MICAL3 IQCK RASA3 KCTD8 BANP TTPA CEBPD PPM1K LRIG1 ARHGEF11 FGL1 ZNF804B UPP2 PNPLA8 PELI2 GDAP1 CHI3L1 KIAA0825 HIP1R KCNQ3 CCDC85A RDX NOCT INTS10 HNRNPC SYTL4 GPR158 RANBP2 RFX3 MYBPC1 SERPINH1 STK3 GALNT18 GPHN DAB2IP SMAD9 CLASP2 SORCS2 PRICKLE2 LMO3 ARHGAP31 HSPH1 TMEM150C PRUNE2 HSPA8 SYAP1 EPHA6 FAM227B RAB31 FTCDNL1 OXSR1 CHORDC1 BTAF1 PIK3C2A SLC1A2 CCDC14 FNBP1 SREBF2 DAPK1 NKAIN3 ST6GALNAC3 IFRD1 CTNNA1 TOP1 DSE MT1X EFCAB6 GPAM IRS2 MVB12B MAN2A1 ATOSA MAP2 MAGI2 TPCN1 NUP98 UBASH3B PBX1 HK1 GNA12 PRH1 DNAJA1 PNRC1 RFTN1 OPHN1 CC2D2A KCNJ3 RASSF8 PDE3A STK33 KLF12 PDZRN3 DAP3 DENND1B CNN3 PRKCA SIK2 ADAMTSL3 CRISPLD1 ATF6 OTUD7B ATP2B4 AHCYL1 UBB FBXO32 CKB CCDC30 RAMP1 ABAT ATP1B3 KATNAL2 SMURF2 TRAF3IP2 ETV6 CCN1 NLGN4Y PID1 FAM13C LDLRAD4 ANKAR DPP10 CPNE8 GNA14 PALLD PHC2 PHACTR3 LMNTD1 ZFAND3 NCKAP5 NR4A1 CYSTM1 GASK1A PREX1 FOSL2 PACRG KAZN FTH1 CHKA YY1AP1 GALNT15 RUFY3 CALN1 GAS6 TXNIP DIAPH3 C2CD5 CLSTN1 FARS2 MAML2 TNS3 FOXG1 LHFPL6 ERBIN CRB1 PDK3 SLC5A3 UBE2H MIDEAS MAP4K4 ABCD4 ESRRG INPP4B RGS9 RND1 DGKB WARS1 PROS1 CTNNA2 EPB41 B4GALT5 ARID5B HEPACAM MYRIP NBEA RAD51B IL1RAPL1 RAB11A HIPK2 AGL RALGAPA2 ITPKB ZBTB16 ARHGEF12 DTNA SCG3 NHSL1 HELB RASD1 BMPR1A STXBP6 BMAL1 PFKFB2 PPP2R3A CLIP4 SLC39A14 HSP90AB1 EPHB1 KDM4C CSGALNACT1 RGL1 GRAMD2B CPEB4 TSHZ2 CFAP47 CNKSR2 PLD5 FYN ZFPM2 HYDIN AGBL4 MYO1E ADGRV1 IFT88 CLYBL SCLT1 RNF24 APC HMGN3 HHATL ASTN2 RIMS1 HSPA1A TAFA1 ATP13A4 SMTN IPO7 ELOVL5 CAMK2G DNAJB1 MARK3 FEM1C TMEM164 ATL2 MAT2A L3MBTL4 KNDC1 PFKFB3 TTC7B ARHGEF3 NPHP1 APCDD1 SLC24A4 CTNNA3 DZIP3 ATP1A2 KLKB1 EPM2A BTBD8 NFIC CRACD DGKD NDRG1 TPST1 SCRN1 TTYH1 GPR155 NAV1 ROCK2 RAB7A MAMLD1 UGGT2 YAP1 ZFP36L2 SPON1 GEM CSRP1 DENND5A ARMCX4 AKAP12 VAV2 SPATA6 TTN FRY FGFR3 CA13 HILPDA IRAG1 CCDC191 CHD9 FUT9 WDR49 ANOS1 BBS9 PRTFDC1 CREM DHRSX EFR3A MEGF11 ARL17B ANGPTL4 CLIP2 GNAL TMEM144 BMP7 BCL6 GNB1 SESN1 CEMIP2 GALNT2 DNAH7 FAM20C BAALC TENM4 UBAC2 PPP2R2B SDCCAG8 DNAJC5 SERPING1 IGFBP7 GAREM1 LTBP1 GLI2 SMAD3 RAB11FIP3 SAMD12 MSRA GUCY1A1 GASK1B BNC2 COL5A3 ELL2 SLC38A1 PPP1R12B UBC NEGR1 MTHFD1L MBNL2 RFTN2 SERPINE2 NTM TNNI3K TLR4 YARS1 ASAP3 PFKP LGR4 WDR37 SNCAIP MSN LMNA AHCYL2 DLC1 TBCK LGALS3 YBX3 LRRC7 CDHR3 MGAT4C DECR1 MTSS2 POLA1 SAMD4B ENO1 TMTC2 IQSEC1 DNER PLSCR1 UTY LONRF3 ITGAV GRIA2 TBC1D19 DNM2 SLC6A11 PCDH9 UBE2E1 KCNN3 ACTN1 MGST1 ROBO1 COLEC12 LRRC49 CACNB2 RBFOX1 LRRFIP1

Column: 41467_2024_49790_MOESM5_ESM.xlsx-Ex-Unnamed_1; 41467_2024_49790_MOESM15_ESM.xlsx-Supplementary_Figure_1C-Unnamed_1
Genes (630): TUBB2A TNIK UNC13A ZNF385B RGS6 CLDN11 USP9Y MGAT5B CREB5 SIPA1L1 NCKAP5 FAM163A CDH8 STXBP3 COL19A1 LPAR1 DLGAP2 PLXNA2 SNTG1 SPATA6 CLDND1 SIK3 PLXNA4 ADD3 PTPRO COXFA4 PREX2 CNKSR2 ADAMTS17 MEF2C DNER KCNH5 COX4I1 TTYH2 PIP4K2A NKX6-2 AGTPBP1 RAB40C CACNG8 KCTD8 CBLN2 GRIA4 NTM ARAP2 TUBA1A NECTIN3 HHIP KANK1 PCDH15 LRFN5 PPP2R2B CAMKK1 FAM13C KCNIP2 CDH22 BEX1 HS6ST3 CDH18 RBFOX3 HIPK2 CRADD DNAJC6 SLC35F3 ENO4 KLHL29 DIXDC1 PRR5L BCL2L14 NPC1 IQCJ-SCHIP1 KCTD1 CAMK2N1 MBOAT2 CALN1 BRINP1 RTN4 RFFL PEBP1 GRM7 SH3GL3 ELAVL3 GAPDH MITF SLC25A13 POU6F2 HTR1E UGT8 TPT1 STARD13 HEPN1 GAD1 RASA1 SLC24A2 DDX17 NEK7 DCC KIAA1755 CNTNAP4 EPS15 LRMDA SHROOM4 MYT1L CD55 ATP1B1 PALM2AKAP2 CDH13 EFHD1 CHD5 ADCY2 KCNQ5 RTN4RL1 SELENOP ZNF804A TMEM132D CPEB2 GNAI1 TBC1D12 NFIA FCHSD2 SLC1A3 FGF14 STMN4 PHACTR1 RALYL PDE4B KCNMA1 FAT3 DPP10 NEGR1 RAD51B PCSK6 SMOC1 GAD2 PPFIA2 CD22 PDZD2 DGKB EVA1C CDK18 SRP14 CDH12 PLCG2 COBLL1 PRKAR1B RUNX2 ZHX2 UTY PREX1 PICALM LRRTM4 HINT1 CRYAB CTDSPL CAMK2D SOD1 ATP10B FHIT HHAT AFF3 SGCZ RBFOX1 SORCS1 DYNLL1 PNISR CACNA1A CNTNAP2 ALCAM PLEKHH1 KIF6 PLEKHA5 PLCL1 COL26A1 ACER3 RGCC ITGA2 CALM1 ARHGAP12 MOBP HS6ST1 PRKD3 IL7 MAN1A1 TMSB4X THRB DIAPH2 SLC39A11 ZNF462 WSB1 SHTN1 RAB11A GALNTL6 GABRA2 FHOD3 RAD9A LRFN2 RYR3 FRYL EFNA5 TMEFF1 DBNDD2 PDE8A TTLL7 SLC24A4 ZDHHC14 PLD1 MFN1 FLRT2 MGST1 MOG SLC5A11 SEMA6D KCND2 TRIM2 PSEN1 DSCAM GABRB2 GLDN ACTN1 TRIM59 CA10 PHLPP1 TP53TG5 TMEM178B AOPEP DIP2B AGBL1 TMEM98 LAMP2 RHBDL2 HTRA1 GNAL TANC1 OPALIN BRINP3 PHLDB1 CHRM3 SLIT1 CACNA1C PLP1 ZCCHC24 HSP90AA1 GPR37 CUX1 ABLIM1 CTNNA3 TENM2 KHDRBS2 NRG1 ASIC2 SLC44A1 CENPP ERBB4 RNF13 MAG ZMAT4 ABLIM2 NXPH1 MYO16 PDE5A FAM78B CUX2 SELENOW CDH19 SCD5 NDST3 AMER2 NTRK3 LANCL1 ADCY9 ST8SIA3 TAFA1 PITPNM2 TCERG1L KCNH8 PHYHIP NDRG1 KCTD16 MAN1C1 MTERF1 ELAVL2 GCNT1 RDX RORB PTPRN2 GLUL DOCK10 PTMA DNM3 BCAS1 ZBTB7A KANSL1L GPSM2 MAL CGGBP1 FAM107B SPOCK1 TAFA2 SLC8A2 CACNA1E PLPPR1 SLC6A1 KCNQ2 EPHA4 L3MBTL4 PTK2B FTL ATG4C FSTL4 ABR TCF12 RFX3 PDE2A ENOX2 SYN3 TSHZ2 QDPR CECR2 PARD3B GRM1 STK3 MBP PLD5 CLIC4 ADIPOR2 PTPRM ZEB2 NDRG2 ZNF608 CACNG2 CRLF3 RAP1GAP2 ANO4 ZNF804B OSBPL9 PXK NDUFA13 CNTN2 SLCO1A2 CSMD3 ABCA2 CELF5 DENND5A ADARB2 MAK RASGRP3 PON2 POLR2F RFTN2 FTH1 FGFR2 IGSF21 SLC2A13 KCND3 ENPP2 JPH4 NPTXR ANKIB1 PTBP2 IKZF2 FGF1 CELF2 PAM DYSF SATB2 ZNF708 FKBP5 KCNT1 WWP1 IL1RAPL1 ANKRD24 AMPH NPTX1 GUCY1A2 NWD2 APBB2 RNF220 USP54 SLC9A9 SORBS2 SLC8A1 GABBR2 TIAM1 KCNAB2 MTUS2 DOCK5 GRIN2A ZNF536 EPHA6 KCNH7 SPTBN4 NRGN CCDC7 CAMK2A FRMD4B PRICKLE1 ZMYND8 ARHGEF10 GSN FBXL7 HIP1 STXBP1 WWOX LRP2 SEZ6L QKI KCNJ6 PRKCB PDE1C GRIK1 KIAA1549L RNASE1 BTD NALF1 NAALADL2 PID1 RAB11FIP3 LINGO1 PDZRN3 ABCA8 ZSWIM6 ATP2B2 CPQ ITPR1 SPOCK3 TMOD1 PDE10A SGK1 PITPNC1 CAMK2B SCD WIPF1 PARD3 ARHGAP23 CD9 OLFM1 KCNIP4 KCNMB4 NEFL SRRM3 EVI2A ST18 RGS7 R3HDM1 FIGN DAAM2 RIN2 TMEM165 LRRC63 KLHL32 ERBIN CRTC1 KLHL5 PPP2R3A RYBP ROBO2 PLEKHA6 PTPRZ1 TRERF1 ALK CNTN1 TMTC4 RIMS2 MARCKSL1 PPP1R14A CAMK4 COX5B MIF CALM2 TMSB10 HSP90AB1 CALD1 MMP17 ANLN PIEZO2 CHD7 S100B LPGAT1 EDIL3 HS3ST5 TRPC6 GPC6 MAP4K4 CDK19 ADGRB3 SYT7 CACNA1B CEMIP FA2H FOXN2 PLAAT3 SH3TC2 GPRC5B CNP FUT8 C10orf90 ASPA EPN2 ERMN ADGRL1 HNRNPDL HYDIN TESPA1 PCSK5 RBMS3 COL4A5 LDB2 UNC5C CACNB2 ST6GALNAC3 TMTC2 BTBD9 TUBA1B B2M CST3 CLMN GRIN1 PPP3CA FMNL2 FNBP1 PTGDS LRRC1 ZFHX3 PLLP CNTNAP5 FOLH1 SYT1 ARNT2 ADGRL2 ANKUB1 LINGO2 ENOSF1 UNC5D COL21A1 DOCK1 CCND3 PMP22 PRUNE2 CERCAM TMEFF2 SOX6 TRHDE ADSS2 LIN7A UNC5A PCSK2 PDE7B BACH1 CDH20 SLC1A2 SHISA9 CNDP1 MOB3B LIFR GAB2 DLC1 CHST9 EPB41L2 RFTN1 MT3 ST6GALNAC5 CACNA2D1 C1orf56 STMN1 CAMK1D CSMD1 DPP6 RASGRF2 SEMA6A KCNB1 MTSS1 GABRB1 APOD PPP2R2C VAMP2 KCNMB2 GALNT18 SDK1 MAP3K5 SLAIN1 MARCHF1 SEPTIN7 LHFPL3 CAPN3 LRRC8D MAN2A1 TF ZNF652 UBE3A MEGF10 URI1 VRK2 PCDH7 ZFYVE16 SPATA13 MYO6 GSG1L SHOC1 SLC12A2 C12orf76 SPP1 ELMO1 PDE8B MAPK4 NR3C2 UBB MYO1E ASTN2 FAU KAT2B SUMF1 TMEM144 NPAS3 KCNK1 TAFA5 SLC22A10 ANKRD30BL RORA CACNG3 BAIAP2 ZBTB20 KNDC1 KIF13B PTN CBFB FEZ1 TMEM63A MTUS1 REDIC1 ARGLU1 IQGAP1

Column: 41467_2024_49790_MOESM5_ESM.xlsx-In-Unnamed_1; 41467_2024_49790_MOESM15_ESM.xlsx-Supplementary_Figure_1D-Unnamed_1
Genes (1229): NMNAT2 CCNY GRIK1 COL25A1 KCNH8 MAGI1 GCNT1 MTURN KCNC2 ZSWIM5 ITGA1 PTPRK PLD5 CARMIL1 CNTN2 CHSY3 PLCB1 FUT8 DYNLL1 ATP10B PLCG2 FA2H SYNDIG1 DNAH14 AJAP1 ARGLU1 ANO3 PTPRN2 ITM2B CGGBP1 KCNJ6 RSPO3 SLC25A13 NEK10 PPP2R2A KCNK1 DYNC1LI1 NPAS2 APBB2 C1orf56 SNTG1 RGS7 ELFN1 KIAA1755 PREX1 RAB12 TSPAN7 TMSB4X RNF220 CCSER1 ATP2B4 PFKFB3 SLC13A3 FBXO7 IGF1 ATCAY PPP2R3A RFFL GRIA3 LRRC3B FBXO17 FBXL7 RANBP17 FSTL4 SLC27A6 FRMPD3 ACER3 TRIM2 PLD1 ADD3 ATP5MC1 PKD1L1 POGZ MFSD6 ACSL1 C8orf34 RETREG1 PPM1B CALB2 ST6GALNAC3 GSN GAD2 MYSM1 YWHAE MCHR2 CACNA1C RYR1 WSB1 CACNG8 USP32 NAV2 PDE5A KLHL13 OLFM2 ANLN TECPR2 GRIA1 WDPCP PAK3 CELF5 CACNG2 GAB1 CTTN TOMM20 SPCS3 SPOCK3 ZER1 RUNX1T1 FGF14 FGFR1OP2 DDAH1 GALNTL6 CDK18 SLC22A15 SLC25A27 MAF VWA3A SOD2 PTBP2 YWHAH ZBED5 CTIF CFAP161 PRR5L AGAP1 POLR2F MEIS2 SH3TC2 FRYL SLC44A5 NTM LAMP2 IQGAP2 NHS PLAAT3 RBMS3 IGFBP5 NECAB1 VRK2 ZNF365 GABRB1 DOK6 ENTREP1 CFL1 DOCK5 OPALIN PARD3 SCN3A EGFR NRG3 INKA2 OMG PIP4K2A MPP7 PIGC NCKAP5 C18orf32 PCDH11X ATP1A3 PCMTD2 SGCE KCNIP4 TTYH2 CDC42SE1 SEZ6 ENTPD3 TMSB10 MARCHF1 DNAJC6 SELENOP RAPGEF2 PDE4B VAPA SLC31A2 UBE2E2 RNF213 LRRC75A SIPA1L2 PSD3 ANK1 NCOA7 RIPOR2 TMEM98 KLHL4 NEBL KCND3 AASS AK5 COPA TMEM165 PPP1R21 TACC1 TMEFF2 OTUD7A PROX1 EPHA6 TIAM1 GALNT17 RAB3C NEDD4L PLEKHH1 GRK5 PACRG CAPZA1 RAC1 PHLDB1 ITPR1 SNX30 UGT8 UTY CBR4 MARCHF11 RFTN1 RHEB MTERF1 MAN2A1 PEAK1 CDC40 AGTPBP1 EPS8 ADGRV1 MDH1 FMN1 CDC14B NLK PDE7B DPP6 ANKIB1 CXCL14 PKNOX2 GATAD1 HINT1 LRRC63 NDST4 GRM1 DSCAM SOX6 SYNJ2 ERBIN CNKSR3 C1GALT1 ARHGAP21 YWHAG BCL2L14 LCORL RXRA TBR1 SLC1A3 ATP8B4 ANKRD10 FRMD3 APOD HHAT NINJ2 KCNT1 FOXN2 CNTNAP4 TENM3 NIPAL2 LPGAT1 CDK8 MYT1L PDZRN3 CDH19 CPLX2 PLCB4 N4BP2L2 ST3GAL6 SPATA6 LNX1 SLC2A13 CHRNA7 ANKRD30BL OSBPL3 MTUS1 ELOVL7 DIP2B NKX6-2 PDE3A FHIT ABI3BP ABLIM1 GPC5 TRERF1 THRB SH3D19 CBR1 PCSK5 LRRC7 ACSL6 ARMC8 LYPD6B TF KAT2B MAP2K1 ATE1 YPEL2 P2RY14 PTK2B CABP1 MAK SYT17 PPP1R13B SHTN1 WHRN NPAS1 TMEM144 TMEM14A PLLP TPT1 L3MBTL4 SYT9 DGKB INSYN2B SMARCA4 TRMT9B PLXDC2 ARL17B NEFM ANKRD26 RDX ABCD3 IL7 GAB2 AP3B1 OTUD7B GRM7 FAT4 CPEB3 PTPN13 IKZF2 ZHX2 CCNH STAT3 ZIC1 TACC2 SHISA6 ARHGAP22 CRACD MBP ACTB LRP2 RTN4 UBXN4 PAFAH1B1 ZNF618 TAFA1 TNRC18 CA8 SLC7A8 SLIT3 PLCL1 PDE10A ATL1 CRB1 SCD5 RNF13 SPATA22 ROBO2 MAML2 ZRANB3 CCNJL ANTXR1 NDUFS5 EIF3E CBLN2 DIRAS2 POC1B ATP5F1D TRAPPC10 OSBPL8 SIK3 ARL6IP5 SUMF1 TUBA1B ADRA1B SOX5 MAP4K4 TJP2 SLC8A3 SYTL5 FMNL2 R3HDM1 UGP2 DNAJC2 SLC5A11 PDE8A FAM171A1 ZNF652 GRIN1 PPP1R14A MIF NRG1 CDH9 TCP11L2 FBN2 RERG FTH1 FRMD4B CPE JAM3 SLC35F4 CA10 FNBP1 ANKRD36C SPATA13 SLC12A2 RAPGEF6 MDM4 MAP4K5 CLMN CACNB2 SLC6A11 CNTN4 HSPA4L ELMO1 UBB EPB41L2 RIT2 MCF2L CNOT2 GATB ROBO1 AFMID CLDND1 PNISR TCF7L2 DLG1 TMTC4 ADIPOR2 TTL GABBR2 PLPPR1 SPATA6L MCC PEBP1 HNRNPA2B1 TTLL11 MYRF FILIP1L KNDC1 ABCA2 WASF2 ATP8B1 CAV3 TNRC6A TCF12 CALM1 RFX4 C21orf91 CHKA SMYD3 SMAD3 SEC14L5 ADGRL3 EPN2 TOM1L1 SLIRP WLS CHD5 CD55 PPP3R1 LDB2 GPRC5B TULP4 SLC41A2 LAMA2 BCL11B DAPK2 COXFA4 TFEB PTN PDGFC MTUS2 DCAF6 SRPK2 EDNRA ABLIM3 BBX RNASE1 SLC16A10 SLC6A1 SDK2 LARP1 GAPDH SH3GL2 CEMIP ACTN2 ACSL3 ZFHX4 CALM2 SLCO5A1 BICD1 ARHGEF10 LMO3 SETBP1 SLC22A10 COL19A1 DUSP16 PDE1A NKAIN2 SLC44A1 TSC22D4 LMO7 MOG SUSD4 RAB40B PRUNE2 NCALD PCLO RBM26 STMN4 MTF2 SEPTIN7 IPCEF1 CHN1 CHRM2 KCNT2 TOX3 ANAPC5 ZSWIM6 ITCH SHROOM3 PDZD2 FOXP1 DCX PARG FTCDNL1 FAM13C CCNG2 ANKUB1 AAK1 HS3ST4 LDLRAD3 KMT2A DAB1 GRIK3 NRXN1 RBPJ SEZ6L NT5DC1 KCNIP1 MBNL2 SLC17A7 BRINP3 BMERB1 UCHL1 PTPRD CCDC7 ERLEC1 MAP4 CACNA1E ITPR2 SYTL2 LRP4 NETO1 STMN1 PDZRN4 TPD52 NPC1 NCOA2 GAP43 EPHA4 KAZN NDUFA13 HNRNPDL GPM6B DLGAP4 CACNA2D1 DLEU7 ANKRD33B BCL11A VPS13A CCDC85A COX6A1 SYNPR CNDP1 LIMS1 PTPRG CACNA1D ZNF638 TRIO STRN PAPSS1 LRRC4B ATP2B1 ZCCHC17 SGK3 ELF2 TMEM63A DLC1 NEO1 INPP4B HECTD2 LDB3 ADRA1A GALNT14 KCNB1 MOBP CHRM3 TAFA5 TESK2 TESPA1 PLEKHA1 ATP5F1E MTSS1 PTPRR ENOSF1 SNAP91 RORA PTGDS EMC2 PPP1R16B STXBP3 ABCA8 SPTLC2 NGEF CPNE4 CCP110 PPIA ZNF644 FBXW7 PTPRM WDR12 MED12L P2RX7 ANGPT1 CLSTN2 ADAM17 ERMN HSPA8 LAMA3 KLHL28 CACNG4 PTK2 RHBDL3 REDIC1 SNRPN PON2 RELN PDE1C KCNB2 SUN2 HS3ST2 ADAMTSL3 TRMT10B CNTNAP2 SLC24A2 GPR158 COBL SGCZ NASP ARFGEF2 DOCK4 ARHGAP28 TMEM178B MVB12B FAM124A KIF13B EPHA5 CACYBP DACH2 EVI5 RSRP1 TENM1 SV2B LRRN2 KIRREL3 THSD7B TGFBR3 LARGE1 FAM110B ELF1 COL24A1 HECW1 ERBB4 ZFP36L1 COL4A5 HHIP ELL2 NYAP2 VOPP1 ZDHHC20 GRID2 MOB3B SHANK2 DSTN ANKRD29 MZT2B AFF1 UBE3A NKAIN3 FSTL5 SYNE1 RGS6 ASTN1 LRMDA TJP1 KANK1 ADAMTSL1 KHDRBS3 HSP90AB1 SPARCL1 RPH3A UBC NECTIN3 RALYL DAAM2 NLGN4X VAV2 MMP16 APIP PIK3R1 DLG2 TSHR WDFY2 RAD51B DENND3 NAPG SGMS1 APBA1 CERS6 S100B DDX17 SMARCA2 FAXDC2 PSMB7 ARPP21 EXOC6B NTRK2 NUAK1 TLE4 NICOL1 NDRG1 MEGF10 KCTD1 SNCAIP MYO1D HLCS CLDN11 SATB2 SCD CECR2 CSMD3 NRXN2 MEIS1 FOLH1 CADPS2 ZNF506 CREB5 ARHGAP42 PLP1 TNPO1 NRXN3 PRRG1 NEK7 LRP8 NPTXR FOXP2 PTMA IFT80 KCNMB4 RIMS2 AMOTL1 GRIN2D METTL6 GLRX CAPN3 MYRIP NDUFB4 BEX4 FKBP5 ADAMTS6 CRACDL TALDO1 SLC39A10 GRM3 GGCX SPOCK2 PARM1 PRRT2 CDH10 DACH1 PCSK2 MAP7 HSD17B4 JPH4 SORBS2 CDH20 TNIK ZNF208 BORCS5 GRIP1 QTMAN FAU GNG2 ROS1 LMO4 CELF4 ZFPM2 KATNIP ST6GAL1 DNAJC1 VSTM2A DLGAP1 NFIA ZBBX NPAS3 AUTS2 CST3 DPYD GNAI1 CDYL2 MYO1E AMPD3 RASSF2 THSD7A PSAP RANBP9 FAM53B CHST9 ENSA CHST11 CDK14 CIRBP AFF2 SPP1 RHOU DNER ZNF608 LHFPL3 CAPS2 ZNF708 PRSS51 BICC1 AMER2 ENDOD1 LRRK1 PITPNC1 CSMD2 ZNF189 CHST15 TARS3 CNTN5 MT3 CACNA1B CDH7 HSP90AA1 OSTF1 ZCCHC24 AFAP1 PLCH1 GPC6 NBEA BEX1 FRMD4A PRKD3 PTP4A2 STK39 HNRNPC SMARCD3 DYSF HEPACAM PPM1E ARHGAP18 UACA LHFPL4 FAM13A TBC1D12 TOGARAM1 ANKRD6 ZDHHC2 DNAJC8 RIMBP2 CRTC3 SORL1 SIK2 SLAIN1 ADAM23 EIF1 MAX CDH18 ADARB2 AMBRA1 ARHGEF2 ERC1 PRKCB GALNT13 CYRIA ADCYAP1R1 EVI2A SLC24A3 PTPRO CTNNA3 FBLN7 HNRNPLL CRYL1 OXR1 POU6F2 RNF144A KIF13A GPR149 KLHL23 ZNF536 CERCAM NETO2 GRAMD2B EPHA7 TTLL7 DYNC1LI2 MAL QKI GAD1 NDE1 GRIN3A SLC24A4 TMEM132B MAP2 PPP1R1C ZNF827 ANKRD44 CDK17 ZNF292 CDK19 SECISBP2L ENPP2 SH3KBP1 TIMP3 ST18 PCDH9 CD9 NDUFB7 SORCS2 NDFIP2 PCSK6 TBC1D4 GNAQ MACROD2 SH3RF3 SLC38A11 SS18 SOD1 SIPA1L3 TP53TG5 CRYAB ANKRD55 VWC2 NAV3 ATG4C PEX5L KCNJ3 FXYD6 GLS LPAR1 TRIM59 SLCO1A2 IQCK PSEN1 RXFP1 NRGN ANKHD1 ACTG1 CACNA1A ABTB3 GPR137C PXK GLUL GABRB2 MIA2 ZNF385D ANGEL2 FAM107B SVIP GRIK2 GALNT18 CAMK2B GTF2IRD1 PLPPR5 KDM6A PDE8B CNR1 ADAMTS19 BMP6 GRIP2 TMTC2 TENT2 YWHAZ DAPK1 GNG12 QDPR C10orf90 RFTN2 REV3L MGST1 ADCY8 TOX2 RBFOX3 LRRC1 PALS1 GLRA2 SLC39A11 ABHD17B PMP22 PALM2AKAP2 HIVEP3 IQGAP1 KCNQ2 BIN1 SEMA3B FAR1 RIMS1 FRMPD4 DRC8 PRR16 NOL4 SIAH3 MGAT4C EMC10 TENM4 LIFR EPS15 CEMIP2 SRRM3 PSME4 ANXA4 HDAC9 SASH1 CDH8 AOPEP PPP2R2B NDUFB8 KLF13 AEBP2 HIPK2 NR2F2 CCDC39 CKB COX6C NR3C2 FGFR2 SEMA3E ERBB3 UQCRB SEMA4D XKR4 WSCD2 MEGF9 PHACTR3 ZC2HC1A STK3 CPQ EXT1 UNC13B AKAP13 LINGO2 NXPH2 ARHGAP6 NEFL PIEZO2 RNF157 VWC2L FBXO34 PPP3CA GLDN CNP CPM CDH4 REEP3 PHLPP1 FBXL4 EDIL3 SOBP SPTBN4 GPSM2 COX4I1 NXPH1 SCMH1 ADCY3 FOXN3 NINL TCF4 ATP11A USP9Y APLP1 GATM CLIC4 SLC35F3 DOCK1 FGF1 SLC22A3 MAPK4 HCN1 WIPF1 TMEM108 DENND2A COL21A1 UNC5C MLIP SLC25A48 KLHL2 TSHZ3 TRMT11 SHROOM4 ADORA1 HIP1 CALR STMN2 ZKSCAN1 CAMK4 GPR37 NSMCE2 CLVS1 PDP1 RORB UBASH3B ASPA EFHD1 LSAMP CALN1 BCR PDGFA SLC9A7 ELAVL3 NELL2 RYBP ITGA8 ZFR2 PTPRE MAN1A1 ATP8A1 ANKFN1 MAG MORF4L1 NWD2 RAPGEF5 FREM1 RGS7BP B2M ARNT2 PIP5K1B SPAG9 PRICKLE2 COX5B ADSS2 CRLF3 PADI2 ASAP2 ADAM10 MBNL1 CNTN3 ATP1B1 ENC1 PJA2 SORT1 ENTREP2 CD22 KLHL32 USP54 SPOCK1 HTR1E RASGRP3 NEXMIF MYH9 LUC7L2 CDR2 SELENOW ARAP2 MARCHF4 SDK1 KIF6 CSRP1 ARL4C LRFN2 PRKCE RHOBTB1 TSPAN15 PAM LHFPL6 THY1 FEZ1 ITGA2 SCRG1 ENO4 IL1RAPL1 SEMA3A SERPINI1 GRIN2B ZFYVE16 N4BP2 PLXNA4 WASHC3 ZMAT4 RAB11A NLGN1 DBNDD2 TUBA1A C12orf76 SLC6A17 PLCE1 GNAL MRTFB GSE1 PCMT1 ART3 THEMIS BCAS1 KIF26B DYNC2LI1 SH3GL3 RGS12 SHOC1 MFN1 FTL ADCY2 HEPN1 ITGB8 PPP1R12A BMPER PICALM RGCC VSNL1 CLU SYN3 ADGRL1 KCNMB2 IGSF11 MYO6 ANKRD30B RNF180
